Paper: PMC10043178
Gene lists read by software from the paper's tables and supplementary files (Rummagene). Names were converted to human gene symbols, whatever the organism studied; row order is not kept.

Column: DataSheet1.docx-1-Abbreviation
Caption: Click here for additional data file
Genes (20): CCL2 CCL27 CCL5 CXCL10 CXCL9 HGF IL10 IL13 IL17A IL18 IL2 IL4 IL5 IL6 IL7 IL9 KITLG MIF TNFSF10 VEGFA
